Source: Rummagene, which extracts columns of genes from supplementary tables. Genes are given as human symbols even where the study used another organism, and not in the table's order.

Genes (161): A1BG ADIPOR2 AGPAT5 AKAP9 ALG3 ARB2A ATP1A2 BCDIN3D BEX4 BLZF1 BSPRY BTBD6 C11orf71 C18orf32 C1QL3 C1QL4 C1orf116 C6orf120 CARTPT CCDC157 CDK20 CEP41 CERK CHCHD7 CHD1 CHMP1B CIMAP3 COL6A2 CSDE1 CYP51A1 DBI DBNDD2 DCUN1D2 DDAH1 EEF1G EIF3F EIF3L ENOPH1 EOMES EPDR1 ERLIN2 FRRS1L GOLGA4 GPR61 GPRC5C HADHA HSBP1 HSD11B1L HTN1 HTT IGFBP3 INTS14 IQCC KCNIP2 KIF1A KIF3B KIT KITLG KLHL36 KMT5A LAMP5 LPGAT1 MAPK3 MATK MCUR1 MED28 MESP1 MGLL MMP1 MRPS33 MTPN NAP1L1 NEURL1B NEUROD1 NINJ1 NPIPA1 ORC3 OXCT1 PABPC1 PIAS4 PLPPR4 PLXNC1 PNMA8A PPP1CB PREPL PRKAR2A RAB29 RAB3B RALB RAP2A REPIN1 RPL13 RPL14 RPL19 RPL21 RPL22 RPL23 RPL23A RPL26 RPL27A RPL31 RPL32 RPL39 RPL4 RPL5 RPL6 RPS10 RPS14 RPS15A RPS21 RPS23 RPS24 RPS29 RPS4X RPS5 RRAGD S100B SAMD8 SAP30L SAR1B SCD SCRT1 SETD7 SHISA6 SHROOM2 SLC1A2 SLC25A46 SLC2A13 SLC5A3 SLC6A1 SOCS5 SOHLH2 SPRED2 SPRING1 SSX2IP TAF1D TCIM THBS1 THTPA TIMP3 TMEM14A TMEM181 TNFAIP1 TNKS2 TOR1A TUBE1 TULP4 TXNDC16 UBE2QL1 UHMK1 VCPKMT VTN WASF3 YIPF6 ZBTB18 ZNF337 ZNF426 ZNF525 ZNF549 ZNF766 ZNF841
Column: mmc1.xlsx-gene_list_filtered_pcvalue_0_01-Gene_ID
Caption: 181 differentially expressed genes in shHTT6-treated cells (fold change > 1.5; p < 0.01; **Table S1**)  Table S1. List of the 181 Genes Differentially Expressed in shHTT6-Treated HD-iPSCs: Fold Change > 1.5, p < 0.01

Paper: PMC5453866
